Paper: PMC10682241
Source: Rummagene, which extracts columns of genes from supplementary tables. Genes are given as human symbols even where the study used another organism, and not in the table's order.

Column: fcell-11-1292925.nxml--Genomic_location
Caption: well as reveal their potential as both biomarkers of disease and novel therapeutic targets (**Table 1**)  The function and mechanisms of snoRNAs in cardiovascular diseases19q13.33RPL13ASNHG3(U17HG)Cluster of ESTsChr11—FAM29AKIAA0907PPP1R8CHD8CKAP5PTCD3POLA1EIF1AX14q32MEG85q35.3RPS3ACWF19L1
Genes (11): PPP1R8, CWF19L1, HAUS6, POLA1, RPS3A, PTCD3, EIF1AX, KHDC4, CKAP5, RPL13A, CHD8
